Gene lists read by software from the paper's tables and supplementary files (Rummagene). Names were converted to human gene symbols, whatever the organism studied; row order is not kept.

Genes (6): BATF3, IL2RA, TNFRSF8, TNFRSF9, TRAF1, TWSG1
Column: 13148_2023_1436_MOESM2_ESM.xlsx-2-Table_S2_List_of_primers_used_for_RT_qPCR
Caption: The primer sequences used for ChIP-qPCR are listed in Additional File **2**  Additional file 2. Tables S1-10. Table S1. List of primers used for ChIP-qPCR. Table S2. List of primers used for RT–qPCR. Table S3. Demographic and clinical characteristics of the 28 relapsed/refractory NKTL patients. Table S4. Patient characteristics at baseline. Table S5. List of GAIN and LOSS regions identified in both resistant and sensitive samples. Table S6. List of motifs in GAIN regions. Table S7. List of GAIN and LOSS regions overlapping with nearest genes identified in both resistant and sensitive samples. Table S8. List of differentially expressed genes overlapping with GAIN and LOSS regions in sensitive versus resistant samples. Table S9. Differentially expressed genes from JAK-STAT pathway in sensitive versus resistant samples. Table S10. Differentially expressed genes in HANK1 treated with DMSO, tofacitinib or ruxolitinib

Genes (300): ABCD2, ACSL1, ACSL4, AEBP2, AEN, AFG2A, AHCYL2, ALPK2, ANTXR2, ANXA1, AP3M2, APLF, ARHGAP25, ARL6IP5, ARMC10, ASXL1, ATF3, ATP6V1C1, ATP8A2, B4GALT5, BATF, BATF3, BAX, BHLHE40, BIN2, BIRC3, BLTP3B, BPNT2, BRD9, BTN2A2, CCDC141, CCDC6, CCDC71L, CCM2, CCND2, CCNG1, CCR4, CCR7, CD70, CD74, CD80, CD93, CDH17, CDYL2, CEBPZOS, CEMIP2, CEP295, CIITA, CLPTM1L, CNR2, COL6A5, COPS5, CPOX, CSPP1, CST7, CSTA, CTSD, CXCR4, DBI, DDB2, DENND4A, DHRS2, DNAJC18, DNAJC2, DPYSL2, DUSP10, DUSP16, DUSP4, DUSP6, EBP, EGR1, EIF2D, ELL2, ENTPD1, EPB41, ERAP2, ESYT2, ETV6, EVI2A, EVI2B, EVL, EXO1, EZH2, FAM107B, FAS, FER, FNIP2, FNTA, FOXP1, FTH1, FYN, GAB2, GALM, GBP4, GCSAM, GIGYF1, GIMAP5, GLG1, GOLGA7, GOLGA8N, GPR132, GPR171, GPR68, GRAMD1B, GZMA, GZMB, H2BC13, H2BC26, HAUS5, HDGFL3, HECW2, HELLS, HGF, HIPK2, HIVEP1, HLA-DMA, HLA-DMB, HLA-DOA, HLA-DPA1, HLA-DPB1, HLA-DQA1, HLA-DQB1, HLA-DRA, HLA-DRB1, HMGN5, HOPX, HUWE1, IER2, IFFO2, IFNG, IGF1, IGF2R, IL16, IL21R, IL23R, IL2RA, IL32, INPP5D, IQGAP2, IRF4, IRF5, ITK, ITM2B, JAML, JMY, JUNB, KAT6A, KCNAB2, KCTD3, KIAA0586, KIFAP3, KIR2DL4, KLHL42, KLHL6, KSR1, LAMB3, LAT, LCK, LIN28B, LPAR6, LPCAT1, LRCH4, LRWD1, LYST, MAST4, MCM10, MDM2, MGST3, MLLT3, MPZL3, MTDH, MTM1, MYB, MYBL1, NCALD, NCF4, NCK2, NCKAP1L, NDUFB4, NEIL3, NFATC3, NFKB2, NFKBIA, NLRC3, NQO1, NSD1, NSMAF, NUCB2, OPTN, PACSIN2, PASK, PEAK1, PGAM1, PGAP1, PHLDA1, PIK3AP1, PIK3CG, PLCG2, PLEC, PLEKHA2, PLPBP, PPA1, PPID, PPM1K, PREX1, PRF1, PRKACB, PRKCB, PRKCH, PRKRIP1, PRKX, PTGER4, PTK2B, PTPN4, PXK, RAB9A, RALB, RB1CC1, RCBTB2, RCN1, RCSD1, RDX, RFFL, RFX5, RGS1, RIOX2, RNF157, RNF24, RPS27L, RRS1, RYBP, SATB1, SDCBP, SEC31B, SEPTIN9, SERPINE1, SFMBT2, SH2D1A, SH3BGRL3, SKAP1, SLAMF7, SLC27A2, SLC6A6, SMAP2, SOS1, SOX5, SPIDR, SPTBN1, SQOR, SREBF2, STAG2, STAT4, STRIP2, STX3, SYT11, TACC1, TAP1, TBL1X, TENT5C, TFRC, TIFA, TM7SF3, TMC6, TMC8, TMSB10, TMX4, TNFAIP3, TNFRSF10B, TNFRSF1B, TNFRSF8, TNFRSF9, TNFSF10, TNIP1, TRAF1, TRAF3IP3, TRERF1, TRIM14, TRIO, TSPAN33, TTC39C, TTN, TWSG1, UBE2V2, UBXN2B, UGP2, ULK3, USP44, VCAM1, VCPIP1, XYLT1, ZBED2, ZBTB32, ZC3H4, ZFAND5, ZMAT3, ZMIZ1, ZNF518A, ZNF519, ZNF672, ZSCAN25
Column: 13148_2023_1436_MOESM2_ESM.xlsx-7-Unnamed_6; 13148_2023_1436_MOESM2_ESM.xlsx-8-Table_S8_List_of_differentially_expressed_genes_overlapping_with_GAIN_and_LOSS_regions_in_sensitive_versus_resistant_samples

Genes (299): ABCD2, ACSL1, ACSL4, AEBP2, AEN, AFG2A, AHCYL2, ALPK2, ANTXR2, ANXA1, AP3M2, APLF, ARHGAP25, ARL6IP5, ARMC10, ASXL1, ATF3, ATP6V1C1, ATP8A2, B4GALT5, BATF, BATF3, BAX, BHLHE40, BIN2, BIRC3, BLTP3B, BPNT2, BRD9, BTN2A2, CCDC141, CCDC6, CCDC71L, CCM2, CCND2, CCNG1, CCR4, CCR7, CD70, CD74, CD80, CD93, CDH17, CDYL2, CEBPZOS, CEMIP2, CEP295, CIITA, CLPTM1L, CNR2, COL6A5, COPS5, CPOX, CSPP1, CST7, CSTA, CTSD, CXCR4, DBI, DDB2, DENND4A, DHRS2, DNAJC18, DNAJC2, DPYSL2, DUSP10, DUSP16, DUSP4, DUSP6, EBP, EGR1, EIF2D, ELL2, ENTPD1, EPB41, ERAP2, ESYT2, ETV6, EVI2A, EVI2B, EVL, EXO1, EZH2, FAM107B, FAS, FER, FNIP2, FNTA, FOXP1, FTH1, FYN, GAB2, GALM, GBP4, GCSAM, GIGYF1, GIMAP5, GLG1, GOLGA7, GOLGA8N, GPR132, GPR171, GPR68, GZMA, GZMB, H2BC13, H2BC26, HAUS5, HDGFL3, HECW2, HELLS, HGF, HIPK2, HIVEP1, HLA-DMA, HLA-DMB, HLA-DOA, HLA-DPA1, HLA-DPB1, HLA-DQA1, HLA-DQB1, HLA-DRA, HLA-DRB1, HMGN5, HOPX, HUWE1, IER2, IFFO2, IFNG, IGF1, IGF2R, IL16, IL21R, IL23R, IL2RA, IL32, INPP5D, IQGAP2, IRF4, IRF5, ITK, ITM2B, JAML, JMY, JUNB, KAT6A, KCNAB2, KCTD3, KIAA0586, KIFAP3, KIR2DL4, KLHL42, KLHL6, KSR1, LAMB3, LAT, LCK, LIN28B, LPAR6, LPCAT1, LRCH4, LRWD1, LYST, MAST4, MCM10, MDM2, MGST3, MLLT3, MPZL3, MTDH, MTM1, MYB, MYBL1, NCALD, NCF4, NCK2, NCKAP1L, NDUFB4, NEIL3, NFATC3, NFKB2, NFKBIA, NLRC3, NQO1, NSD1, NSMAF, NUCB2, OPTN, PACSIN2, PASK, PEAK1, PGAM1, PGAP1, PHLDA1, PIK3AP1, PIK3CG, PLCG2, PLEC, PLEKHA2, PLPBP, PPA1, PPID, PPM1K, PREX1, PRF1, PRKACB, PRKCB, PRKCH, PRKRIP1, PRKX, PTGER4, PTK2B, PTPN4, PXK, RAB9A, RALB, RB1CC1, RCBTB2, RCN1, RCSD1, RDX, RFFL, RFX5, RGS1, RIOX2, RNF157, RNF24, RPS27L, RRS1, RYBP, SATB1, SDCBP, SEC31B, SEPTIN9, SERPINE1, SFMBT2, SH2D1A, SH3BGRL3, SKAP1, SLAMF7, SLC27A2, SLC6A6, SMAP2, SOS1, SOX5, SPIDR, SPTBN1, SQOR, SREBF2, STAG2, STAT4, STRIP2, STX3, SYT11, TACC1, TAP1, TBL1X, TENT5C, TFRC, TIFA, TM7SF3, TMC6, TMC8, TMSB10, TMX4, TNFAIP3, TNFRSF10B, TNFRSF1B, TNFRSF8, TNFRSF9, TNFSF10, TNIP1, TRAF1, TRAF3IP3, TRERF1, TRIM14, TRIO, TSPAN33, TTC39C, TTN, TWSG1, UBE2V2, UBXN2B, UGP2, ULK3, USP44, VCAM1, VCPIP1, XYLT1, ZBED2, ZBTB32, ZC3H4, ZFAND5, ZMAT3, ZMIZ1, ZNF518A, ZNF519, ZNF672, ZSCAN25
Column: 13148_2023_1436_MOESM2_ESM.xlsx-8-Unnamed_3

Genes (26): ADAM19, AHR, BATF, BATF3, CCND2, CCR4, CST7, EMP1, GALM, HOPX, IGF2R, IKZF2, IL2RA, IRF4, ITGA6, PHLDA1, PHTF2, PLEC, PRKCH, PTGER2, TNFRSF1B, TNFRSF8, TNFRSF9, TNFSF10, TRAF1, TWSG1
Column: 13148_2023_1436_MOESM2_ESM.xlsx-9-Table_S9_Differentially_expressed_genes_from_JAK-STAT_pathway_in_sensitive_versus_resistant_samples

Genes (213): ABCB6, ACVR1B, ADAMDEC1, AFAP1L2, ALPK2, AMOTL1, ANO3, ARHGAP18, ARID5A, ARL14EPL, ATP13A4, ATP9A, ATXN1, BCL2A1, BCL3, BCL6, BLK, CASP7, CASTOR2, CCL3, CCR1, CD109, CD160, CD274, CD82, CDK3, CDKN2C, CHAC1, CHRM2, CKB, CLEC17A, CLIC5, COL6A3, CORO2A, CRACDL, CTNNBIP1, DCDC1, DDIT4, DDN, DDR2, DDX60, DHX32, DNAH3, DNAI3, DNAJC12, DNER, DST, DTX3L, DUSP5, EDNRA, EGR1, ELAVL2, ENPP2, ENTREP2, ESM1, FAM167A, FAM227A, FAM78B, FAM89A, FBN2, FBXO32, FNIP2, FOS, FOSL2, FRG2B, FRG2C, FRMD4B, GLCCI1, GORASP1, GPC6, GPR15, GPR3, GPRIN3, GREM2, GRK3, GZMA, GZMB, H3C4, HAPLN3, HECW2, HELZ2, HEY1, HIC1, HOXA3, HRH4, HSD3B7, HTR3B, HYAL4, IFI30, IFI44L, IFIT1, IFITM1, IFNG, IFT57, IGFBP3, IGSF3, IKZF2, IL16, IL9, IL9R, ILDR1, IQSEC1, IRAG2, IRF1, IRF7, IRF9, KANK1, KCNA2, KCNN4, KDM6B, KIF4B, KLHL22, KLRC4-KLRK1, LAMA2, LGMN, LGR4, LMNTD2, LRFN1, LY75-CD302, MACC1, MALRD1, MAP2K6, MDK, MPP7, MUC20, MX2, MYC, MYO3B, NAPSA, NDFIP2, NFIB, NFKBIZ, NOD2, NR1D1, NR5A2, NRP2, NTRK2, NUAK1, OAS2, ODAPH, OLAH, OR2T11, OSBP2, OSBPL1A, OSM, PAPPA2, PARD3B, PARP9, PCDH15, PDGFRA, PLSCR1, PLXNA1, PON2, PRAG1, PREX1, PROKR1, PRR33, PTGER3, PTPRCAP, RAB11FIP1, RAB37, RAPGEF5, RASGRF1, RBM20, RBMXL1, RGS16, RGS4, RHEBL1, RORC, RRAS2, SATB1, SBNO2, SCARF2, SESN3, SESTD1, SHC4, SLA, SLAMF8, SLC1A4, SLC26A4, SLC2A3, SLC46A3, SLC7A5, SLCO2B1, SMIM11, SOCS3, SORD, SPNS2, SPON1, SPRED2, ST8SIA6, STON1-GTF2A1L, TC2N, TENT5C, TGFBR1, TIGD3, TIMP1, TLE3, TMEM229B, TMEM273, TNFRSF8, TNFRSF9, TP63, TRANK1, TRPM6, TTC29, TWSG1, XAF1, YPEL1, ZBED2, ZBTB32, ZNF541, ZNF618
Column: 13148_2023_1436_MOESM2_ESM.xlsx-10-Table_S10_Differentially_expressed_genes_in_HANK1_treated_with_DMSO_tofacitinib_or_ruxolitinib

Paper: PMC9900953
